Gene lists read by software from the paper's tables and supplementary files (Rummagene). Names were converted to human gene symbols, whatever the organism studied; row order is not kept.

Genes (5): KRT1 CTSG KRT3 F2 F3
Column: materials-17-05319.nxml-Table_3-Group

Paper: PMC11547463
